Paper: PMC8237944
Gene lists read by software from the paper's tables and supplementary files (Rummagene). Names were converted to human gene symbols, whatever the organism studied; row order is not kept.

Column: Table_2.docx-0-Gene_Name
Caption: Click here for additional data file
Genes (20): AREG ARG1 CCL18 CCL5 CTLA4 HAVCR2 IL13 IL4 IL5 IL6 IL7R IL9 KIT LAG3 MRC1 PDCD1 PTGDR2 TGFB1 TIGIT TNF
